Paper: PMC13778759
Source: Rummagene, which extracts columns of genes from supplementary tables. Genes are given as human symbols even where the study used another organism, and not in the table's order.

Column: v1.xml-Table_2-Abbreviation
Genes (9): CFDP1, LGALS7, PSAT1, SMAP2, PSPH, SETDB2, AGAP3, SHMT1, PHGDH
